Paper: PMC11647158
Gene lists read by software from the paper's tables and supplementary files (Rummagene). Names were converted to human gene symbols, whatever the organism studied; row order is not kept.

Column: mmc1.xlsx-Identified_proteins-Table_S1_Identified_proteins_in_plasma_via_SWATH-MS_Related_to_Figure_2A
Genes (1937): F2R, EIF2S2, ATP2A2, PAFAH1B1, PF4, JCHAIN, PRKACA, APPL2, ACSL5, MAP2K3, ENOPH1, GRHPR, KPNA4, TSN, NRAS, VDAC1, GPX4, TTYH3, CAPZA1, TXNL1, PTPRJ, APOB, PTPRC, LNPEP, AP2A1, DARS2, STK10, SCPEP1, VIPAS39, PNP, PRDX4, C7, AIMP1, EEF2, HARS1, COMT, ABAT, TUFM, ORM1, SGTA, FIS1, PPBP, P2RY8, VBP1, SLC25A11, GCLM, HSD17B4, ANK1, XPO1, EIF2S3, UBE2L3, SERPINA4, ARF3, ATP8A1, ERAP1, MGST3, HADHB, CFHR2, EIF3I, C4BPB, CCL5, WDR77, SCCPDH, SQOR, PRDX1, CAT, ARHGAP1, C8G, AZGP1, F7, GUCY1A1, ACOX1, MYO5A, IDH1, MTOR, ASAH1, PTGS1, ALG5, PSMC6, XPO7, TMEM33, CCT2, IQGAP1, BET1, NAPRT, DMKN, DOCK8, PIP5K1C, FABP5, TMPPE, GARS1, KSR1, SERPINF2, YWHAB, TCP1, AKR1A1, HOOK3, RGS19, MYH9, OLFM4, EFHD2, RHOF, RAB32, TOLLIP, ATP5PD, NPEPPS, ACTN4, SLC43A3, HSPE1, CASS4, TMED5, PCSK6, RAN, CNPY3, PFKP, CFD, PDCD10, BLVRA, IARS2, PTPRB, CYB5B, PSMD10, PPP2R1A, RAB14, EPRS1, ETFA, PTK2, DAAM1, EFR3A, NPLOC4, EFNB1, LSR, SULT1A4, PSMD13, CD82, HINT1, COL6A2, FLOT1, SLC25A6, MINDY1, NDUFA8, ITGA8, SSR1, NUDT5, PREB, MT-ATP6, NAE1, ARHGAP6, HEG1, MTHFR, JAM3, WASHC5, SEC13, ZZEF1, CARMIL1, HSPB1, RABGGTA, BIN2, NHLRC2, PRKCA, SELENOF, EPDR1, COPS7A, CLTC, DDT, EML2, PPP2CA, APEH, RIPOR2, PKN1, RAB10, GMIP, ARHGAP5, TNPO1, LRPPRC, ARHGEF7, PSMB8, CCT5, IQGAP2, CORO7, DTYMK, CMPK1, FHOD1, STAT1, HK1, TPM2, ITGA5, SAA1, LGALS3BP, MACF1, STRN3, CRP, FGA, PEBP1, PSMD3, PRPS2, SLC2A1, PRMT5, CPN2, FCGBP, GALK1, CXCR1, ATP6V1F, P2RY1, USO1, H2BC14, OIT3, PIP4P2, GANAB, SNX4, YES1, UBE2N, DSG1, KRT1, FBN1, TBXA2R, RAB6B, PSMC1, TPD52L2, VCL, AHSG, ACTR3, BCAP31, HBD, CPNE1, CDC37, ARF4, SURF4, PTGDS, HCK, SH3BGRL3, GAK, VIL1, TGFB1, GUCY1B1, SERPINA7, HNRNPH1, EML4, F9, SSR3, CD53, LTA4H, FAM120B, EIF3E, ERP29, FERMT2, GOLT1B, SERPINB1, CA2, EHBP1L1, TTYH1, RPN1, SERPINC1, TTC7B, CAPZA2, ZMPSTE24, NUCB1, MYL9, APOF, CUTA, ESD, SH3BGRL, DARS1, F11, ABHD14B, SAA2, SRI, MBL2, SRGN, COLEC11, ROCK1, TALDO1, SERPINF1, SEC11A, MYL6, PDIA6, F11R, ABHD11, CHL1, GART, TSG101, UBASH3B, C8B, CLPTM1L, PFDN4, MT-ND4, HSD17B12, TBC1D15, CAMP, AGPS, MYH10, NINJ1, RIC8A, ME2, GRK3, NMI, SLC25A1, TARS1, FCGR2A, HPSE, S100A8, CZIB, NEK9, CD81, SMAP2, RAB11B, PCMT1, IGF2, MYLK, SOD1, CD36, HSPH1, RAB27B, PGM2L1, PTGIR, DHX29, AP2B1, COPS3, OSTM1, RALB, FCN2, SERPINA6, CSRP1, TRPC6, SNAP23, LTF, VPS13C, VPS26B, SPARC, CYFIP1, COPA, CCT7, CTTN, SORT1, CNN2, OPA1, ITGAM, NLRX1, RHOG, F5, PSMA6, ENO1, GC, UQCRC1, TXNDC5, HSPA4, ABLIM3, COTL1, PGLS, UMPS, PABPC1, MOB1A, GPD2, SH3BGRL2, HNRNPD, DYNLRB1, FOCAD, PDE3A, PSMG2, RGCC, FRYL, SYNGR2, HRG, EPB41L3, STX7, ITGA2B, CCM2, RUVBL2, ACTN1, KEL, MTCH2, NDST1, CDH1, INF2, LEPROTL1, PIP4K2A, PYGB, PCCA, EPB41, EMC2, DSC1, OSBPL8, MYADM, SERPINA5, C5, UBA5, EIF2B5, IKBKG, MT-CO1, CMTM6, CDV3, SLMAP, HLA-E, C2CD2L, CYCS, CALU, PAICS, MMS19, ARPC1B, RTN4, TUBA4A, PKHD1L1, PF4V1, EHD4, PLA2G7, XPOT, TRIM58, PRXL2B, CYB5R1, CRACD, SLC9A9, TMED7, NID1, EXOC2, GPS1, PLEK, TNIK, ADH5, KCMF1, GNAT1, PAFAH1B2, STXBP5, RNF213, TUBB, ARG1, AP1G1, DYNC1LI1, EIF5, CKB, GOLPH3, PRG4, CSE1L, FBXO7, ADD3, TRAM1, SLC1A5, NDUFA10, F8, TBXAS1, SCYL2, RABGAP1, ARPC1A, YOD1, NEXN, TGM3, CD226, SPTLC1, CHMP4A, PTPRA, TRAPPC3, SAA4, STK39, PI16, GALC, RO60, ESYT1, SLC16A3, TBC1D30, SLC29A1, SVEP1, ABCB4, GMPR, EPHX2, DNAJA1, LRG1, PSMC4, PRDX3, CFHR4, IL1RAP, SCP2, SRC, C1QB, DENND3, ANPEP, ASL, RPLP2, MTHFD1, NTRK2, PGD, STOM, P2RX1, BSG, COPB1, VIM, HGFAC, CPT1A, VKORC1L1, RAB6A, PPP2R2A, DDAH2, COL6A1, SLC25A12, DIS3L2, CD44, FBXL20, BCHE, MIA3, ICAM1, RECK, ANXA7, AIG1, PAWR, ANTXR2, TBC1D9B, PCSK9, XPNPEP2, PODXL, HSDL1, TMEM40, TMX3, QSOX1, EIF5A, RPS2, ANXA4, PSMB7, MMRN1, TOR4A, SLC27A4, SAR1A, PRKG1, EIF4G2, PSMA5, LAMP1, SNCA, SELENOO, IGFBP3, TPP2, TMEM43, ISYNA1, COL18A1, PECAM1, PSMB6, LRRC47, HYOU1, CASP14, TAOK1, CYBC1, DBT, CDS2, RASA3, KIF2A, SERPINE1, KCNN4, SELENOP, LASP1, ATP6V1B2, RASGRP2, KPNA6, PGLYRP1, FABP4, ST3GAL6, LEPROT, PPM1L, AK2, RAP2B, ARRB1, FAF1, EIF4G1, ASAP2, ZC3HAV1, ALG1, OGDH, S100A9, TFRC, NDUFS3, UTRN, HSPD1, PROC, SEPTIN6, HSPA1B, RAB2A, STK24, HTT, CORO1B, TJP2, RPS27A, TNXB, PDIA4, EPB42, RAB13, ATP2C1, TAOK3, TAPBP, GNAS, MTMR12, H2AJ, JAK3, CA1, KRT14, CLDN5, PGRMC1, ANGPTL6, LDHB, ATP6V1A, SERPINA11, C6, SHMT2, VASN, CYBB, AHNAK, BANF1, ITGA2, SLC40A1, VPS4B, PFDN6, PDGFD, MEMO1, RAB35, HRNR, ST8SIA4, DNAJC16, GAPVD1, MT-CO2, APCS, CAD, DIXDC1, MARS1, TMED8, TIMM8A, TNPO3, FGG, TUBB6, DAZAP1, TAP1, TXNDC12, MST1, NIT2, MYO9B, A1BG, DERL1, CD14, TRAPPC2L, HACD4, MME, SERPINB9, MAGT1, MARCKS, FH, PDLIM5, EXOC7, EMD, GLO1, GCA, SLC6A4, RAB38, CLEC3B, WDR44, SNX5, GRXCR2, M6PR, SND1, RAB3C, PAFAH1B3, ETF1, SH3GLB1, ARHGAP4, ADAM10, HNRNPK, STAT3, C1R, WIPF1, PI4KA, SCARF1, TGFB1I1, VPS35, WARS1, TMEM41B, AP2S1, GSS, EIF3K, HIBADH, TPT1, PPP1R12A, LCAT, SEC24C, TSPAN14, RAB4A, CLEC1B, PLP2, UBA1, AMBP, VPS39, EEF1A1, DDX3X, PARK7, CHMP6, FNBP1L, FUT8, KIF13B, ACSL1, ITGB3, PA2G4, HERC4, PNPLA6, ARPC2, COPG1, CYC1, TTR, RPIA, MAVS, ACSS2, STOML2, ARPC4, EIF3C, ARF6, PIK3R1, C4BPA, ECM1, CFP, H3C15, P3H1, HPRT1, AP1S2, ESYT2, DIAPH1, CASP3, PPM1F, CCT4, RPN2, RAB4B, GOT1, LRP1, LIMS1, B2M, DNASE1L1, IRAG1, APOC1, ADD1, S100A4, CRLF3, RAP1GAP2, MYL12A, YWHAZ, NUBP1, MT-ND1, PACSIN2, DTD1, LAMP2, NCSTN, GNB5, PRSS1, PCBP1, ANGPT1, FERMT3, CCT6A, NARS1, RELCH, AGT, UBA6, NHERF1, GMPPA, PDIA5, EVA1C, EIF3H, TECR, APP, TIMM44, AMPD2, GSTK1, DSTN, FGR, SEPTIN2, GRIPAP1, RAB30, WDR1, ATRN, CNST, ATP1A1, TTI2, DNM1, CTPS2, GSR, PGLYRP2, DOCK5, GGT1, RAB9A, COLEC10, HNRNPA2B1, NBAS, PTGES3, VARS1, HSPA5, IPO5, OAF, HPX, PIP, TACC3, LOC102723407, FDPS, PROCR, PIK3CB, ABCC3, BASP1, FN1, EIF2S1, ETFB, EIF3F, MFSD1, EIF4A1, LAMC1, TOR2A, SMTN, SLC14A1, EIF4E, RASA1, HBG1, AP2M1, STXBP1, FCGR3A, SEPTIN7, MAPRE1, ACTBL2, PDHB, ATP6V1E1, YWHAQ, ALB, SERPINB6, STK4, SPTB, ACADVL, DCD, BRK1, SUCLG1, APOC2, MVP, PPCS, SLC25A5, WDR26, GNB2, DUT, VPS37B, CRKL, LCP1, ABI1, ABCE1, HDAC6, DDOST, MAN1A1, BZW1, HP, CLCN4, SMS, PPP6C, F12, CIB1, CTSD, FNTA, TOMM70, NIPSNAP3A, GNAZ, TBCB, SUSD1, UGGT1, AHCY, CBR1, QARS1, UBAP2L, ATG3, DCTN2, GLRX3, ACAT2, TRAPPC2B, BAX, ANXA3, PHB2, C2, PSMA3, NSF, CEPT1, CTPS1, USP5, SLC3A2, PLXNB3, APOA4, PRKCB, TM9SF2, GLS, ARPC5, RAB33A, RSU1, NDUFA13, RPSA, SHBG, ATP5MK, SERPING1, UBE2K, NSFL1C, PPFIA1, DNAJB11, HMGCL, TLN1, COPS2, C1orf198, PROZ, ACTR10, SLC2A4, TMEM167A, NECAP2, DHRS7, PSMA7, CCT8, PPP6R1, VASP, SPECC1, ELP3, RHD, MGST2, NHSL1, DRG2, APRT, CP, IPO9, DCTN3, PRDX5, OTUB1, PIP4P1, VAC14, MS4A1, RARS1, PPIB, TIPRL, CD5L, SNAP29, ANO10, GPRC5C, FKBP2, VKORC1, GNA13, RER1, SERPINA10, AP3D1, PLG, FHL1, USP14, LMAN1, TMEM123, DHRS7B, EIF3J, KARS1, XPNPEP1, G6PD, FCER1G, SLC44A1, IDH3A, ITGB5, RAB8B, COX5B, MASP1, PSMC2, GLIPR2, ARHGDIA, CSK, GABARAPL2, PPP1CA, DOK2, CAMK1, KLHL42, FLNA, DBNL, CLINT1, LCP2, BLVRB, COXFA4, GOT2, LANCL2, REEP3, SNF8, FYN, XIRP1, GPI, DNM1L, INPP5B, CPOX, DEFA3, SEC63, SMIM1, GP5, FKBP1A, AFM, MYO1C, DDX19B, AKR7A2, USP47, ATP5F1C, MYO18A, TOMM22, TSPAN9, VAT1, CMTM5, ST13, CAPZB, GNG2, FCN3, ERP44, RNF123, RBP4, FLG2, C3, PRPSAP1, ORM2, EPS8, ADAMTS13, CETP, HSP90AA1, UBE2V2, ESAM, WDFY1, PDCD6IP, SPN, SKIC8, C1S, BZW2, IGLL1, HSPG2, UBR4, TAGLN2, NCKIPSD, MAPRE2, PMVK, VPS13A, TRAP1, FAM120A, KCNA3, GRK6, PRKAA1, STT3B, USP24, DCTN1, SEC22B, C1QBP, UROD, PRAF2, ATP5PB, PLXNB2, BET1L, CRISP3, IPO7, SPTA1, CSTA, CPPED1, MPI, NUDC, EFEMP1, FGB, RHOA, COASY, ARHGDIB, UGP2, EIF3D, INPP4B, CDC50A, ITGA6, PIGR, CD40LG, SLC9A1, APOOL, PM20D1, APOC4, LNPK, CCT3, AP1M1, ACSS1, NRBP1, RDH11, IGFBP2, CNP, ADIPOQ, RIPOR3, ARL6IP5, MAPK1, DERA, C1QA, RANBP1, ALDH6A1, AHCYL1, PTPN12, RAB20, POLK, ANXA6, TKFC, MASP2, EHD3, EHD1, ADAMDEC1, TBCA, USP9X, CAVIN2, TSPAN15, SEPTIN5, CLIC4, MCTS1, PPP1R12C, ACP1, PEX11B, VAMP7, MFGE8, TUBB4B, HBB, ECHS1, MDH2, ACSL4, CALM3, STXBP3, FAM3C, RTCB, TXNRD1, RAD23B, PRKAG1, ELMO1, LXN, DECR1, MAPKAPK3, GTPBP1, AKR1B1, F10, ABHD10, TMOD1, PLEC, ITPR1, CFHR5, TUBG1, PLIN3, TF, MTDH, PITPNM2, STAM2, PIK3R4, DAG1, NMT1, RAB31, ARPC3, ARHGAP45, PRDX6, AFG3L2, TC2N, PDLIM1, UBA7, STING1, F13A1, GK, CYB5R3, MPDU1, CARS1, PTK2B, ABCC1, CD84, PCYOX1, PGM3, UFM1, PCYOX1L, CAND1, RAP1GDS1, DIP2B, TACC1, C5AR1, SNTB1, YWHAH, ARCN1, ANG, PFDN5, DPYSL2, CD109, TRPM4, FLII, LPCAT1, PLA2G4A, SPTBN1, YWHAG, RAP2C, KRT9, CRTAC1, SCAMP2, PPIF, NAGK, NCK2, PSMB10, FYB1, PPP1R7, FKBP5, RAB5A, COMP, PPP1CB, PSMB3, TANGO2, CLU, MAN2C1, PREP, ITGB2, KRT16, PGK1, ARL15, APOA2, SNX3, CASP6, LYN, CALHM5, SLC25A3, RAB8A, RPLP1, MTPN, GRN, VPS45, TYMP, GP1BA, PDHA1, RNH1, EEF1B2, SYPL1, ABCB6, TMX1, RRAS, ANXA11, AKAP19, PLSCR1, CDC42BPB, LYZ, MPO, PTPN1, PAK2, COX6B1, DAD1, ALDOA, VCP, CD37, HSPA9, CNDP2, VDAC3, COPS5, ARL8A, DMTN, PON3, ARAP1, PSMB4, PDAP1, ABRACL, KLKB1, EXTL2, SFXN3, RTN1, TGFBI, DLST, THBS4, CORO1C, WDR37, PTDSS1, NAPA, EIF2B1, SLFN14, CTDSPL, ABCD3, ATP5PO, GP6, PCBP2, SLC7A1, NAPG, ELMOD2, MCU, LONP1, PLCG2, CD59, MDN1, GNB1, NRDC, PSMA2, DHX36, IGK, SLC25A15, FKBP15, MBOAT2, ROCK2, APOD, NNT, HACE1, FGD4, SOD2, ARFGEF1, AGPAT5, PSMA1, CD2AP, OXCT1, MLEC, LRRC59, RRBP1, C8A, PSME1, HPR, RAB5C, MSN, CCS, RAC1, KRT78, DOCK10, CTBS, MPST, CALD1, GP1BB, CORO1A, PICALM, STXBP2, APOL1, SH3GL1, ETHE1, GNB4, DPP7, CAP1, KALRN, CYFIP2, PRUNE1, HCLS1, CS, CALR, PTPRCAP, ICAM2, LTBP1, ACTA1, PNKD, STAT5B, PROS1, GNAQ, MPIG6B, PZP, RAB37, FRMD4B, ARHGAP17, SKAP2, BST2, OSBP, BCAP29, MAP1S, PTP4A2, RUFY1, USP7, ABCC4, ASAP1, SUMO4, ATP5MF, FBLN1, HADH, TMEM109, HUWE1, HABP2, LBP, BID, ACO2, SMAD2, APOH, F2, GLB1, UNC13D, HADHA, ME1, B4GALT5, C16orf54, APOA1, DDX1, EIF6, TREML1, EMC1, CLTA, NDUFS7, FAH, TPM3, SCRN1, ALDH1A1, SOD3, ATL1, TIMP1, ACTR2, DLGAP4, VAMP8, LMAN2, GPX3, RAB2B, PLXNA4, MYO1D, HPCAL1, ECE1, SPTAN1, SPCS2, KRT6C, GNAI3, STX12, MAP3K5, ALDH9A1, COPS4, RAC2, LRBA, GALNT1, RUVBL1, HLA-B, CAPN1, YARS1, WAS, DPP4, TUBA1C, PSMD5, AGPAT1, MAGED2, RIBC1, MGLL, PPP1R9B, DBN1, KRT6A, CACYBP, TPM4, PHB1, EXOC5, UFD1, VTN, SIAE, SLC44A2, PGM1, NDUFAB1, SDHA, ENO2, FGD3, IST1, IVD, SEPTIN9, UBE3C, HLA-A, CDIPT, CFL1, RDX, C9, SFXN1, COPS7B, SELP, PTPN11, TMEM163, DNAJC13, CYTH2, ARHGAP10, TPST2, LAMTOR2, TAP2, MBD3, GMFG, ANXA5, PGAM1, STEAP3, CLEC11A, TXN, F2RL3, PGRMC2, ACAA1, NT5C3A, FN3K, DSP, FASN, STT3A, ICOSLG, LRRFIP1, YIF1B, PPP6R3, A2M, EPS15, HSD17B10, PLCB3, VDAC2, C4B, NCKAP1, KRT10, PSMD12, EGF, NAP1L4, KIF5B, COPE, PTPN6, EIF3A, NAP1L1, CARD9, OSTF1, PDXDC1, ITGB1, LDHA, COX4I1, KCTD12, NACA, APAF1, TM9SF3, GLRX5, MPRIP, LDLRAP1, ABHD16A, ADSL, ELOVL7, CFH, ERBIN, BAG6, ACTR1A, DPP3, AKT2, PSMB1, CTNND1, TST, BLMH, PACS1, SLK, CTSA, GTPBP2, PYGL, DAPP1, SACM1L, SPCS3, ACOT9, IGSF8, UPF1, DOK3, PLGRKT, STIP1, GSN, CNDP1, AGL, BAIAP2, DCTN4, CTSC, SLC2A3, GLOD4, PPA1, CTBP1, COL6A3, SLC16A7, ARHGAP18, PPIA, HDHD2, VPS25, GET3, ACAA2, GNG11, EEF1D, PLXDC2, PRKACB, JAK1, MAOB, ATP11B, MDH1, ACLY, AP2A2, PANK4, ATP5F1D, WDR11, PRKCQ, STX11, PRKCSH, LTB4R, PFN1, RELN, RGS10, HLA-C, INPP5A, LRRC32, PSME2, PARVG, FKBP3, CLEC2L, C4A, BTD, ALAD, HSP90B1, FCGR3B, ITIH1, RENBP, AP1B1, PPP3CA, PARVB, FETUB, ACTB, PRDX2, ANO6, KNG1, PRKAR2A, VPS28, ALOX12, SLC75A1, PFDN2, PSTPIP2, ATP1B3, ENTPD8, STRAP, PANX1, SEPTIN11, COPS6, PPP2R5A, PSMD7, FLOT2, PDZK1IP1, VAPB, SSBP1, RNASE4, WASF2, MOGS, PEA15, DOCK11, NADSYN1, ANKRD28, TSPAN33, EEF1G, PEAR1, ORMDL3, TWF2, PPM1A, UBE2J1, CHCHD3, PSMA4, HEXA, SERPIND1, NDUFS2, SDHB, DCTD, UBE2O, RAB1B, ZYX, BCL2L1, CERS2, KRT5, SDF2L1, C1RL, PTPA, DOLPP1, ELOB, RP2, CISD2, TBCD, STX16, EIF3B, PLEKHF2, DUSP3, PSMD2, TUBB1, TPP1, PPP4R1, GAPDH, ZNF185, ATP2B4, H1-3, MAPK9, TMEM245, MTCH1, GSTP1, TMOD3, LHFPL2, GPHRB, IMMT, GGH, CFB, BNIP2, GYG1, RALA, UBAC1, GLUD1, CCNY, LRRFIP2, SDHC, WASF1, DNAJA2, CD68, ARHGEF2, PLEKHO2, HBA1, ATP2A3, CMIP, SYK, CD151, GIPC3, ANXA1, LY6G6F, SERPINH1, SLPI, GSPT1, MICAL1, RTCA, CARS2, CDC42, HYI, CUL4B, GDI2, CPN1, COPB2, F13B, RHEB, YWHAE, SEC23A, CD40, PSMC5, CSNK2A2, RNF170, H4C1, KRT2, PSMD11, RAB21, INPPL1, RHOC, SERPINA1, IGFALS, ALDH16A1, PPP1CC, VAV3, HSPA8, ECPAS, IFT25, SYNCRIP, ANXA2, TBC1D13, TTN, RAB5B, IFITM2, APOE, ACAT1, FAM234A, NAGLU, ZFAND2B, C1QTNF3, EMILIN1, DNM3, STK3, EXOC3L4, NIBAN1, MAPK14, ADCY6, KPNB1, RAB3GAP2, ENDOD1, NAXE, RGS6, MAP4, RPS10, HSP90AB1, PLAA, PSMD6, DBH, CANX, TFG, CRELD1, PDCD6, ITIH3, CD9, ATP6V1C1, SERPINA3, MFN2, GPLD1, GSTO1, EPS15L1, GSTM3, CLIP2, PLS3, ATP6V0D1, CAPNS1, DNAJC11, EIF3L, UNC45A, TMEM63A, UQCRC2, GSTM5, ILK, TKT, TMED2, IGF2BP2, ARL6IP1, APLP2, KLC1, PPA2, ATP5F1A, INPP5K, HDGF, GNAI2, AK1, PSMD1, DNM2, LPA, EZR, PSMB2, CLIC1, RAB7A, GRK2, ECH1, TUBA8, DLAT, THBS1, SPP2, LAP3, NCAM1, ATIC, EXOC8, CIRBP, STON2, PDE5A, NDUFS1, STK38, HSD17B11, HACD3, CAB39, MPP1, RHAG, ARRDC1, ARMCX3, CFHR1, RAB18, RNF8, AP3B1, C1QC, TSPAN32, RAB3GAP1, SYTL4, BST1, CYRIB, CKAP5, TPM1, FARSB, APOC3, MAP9, ATL3, NCKAP1L, IMPA1, GLTP, CDK5RAP3, TNC, CD69, MAN2A1, STIM1, JUP, APMAP, EIF2AK2, BTK, CRYZ, PSMC3, GP9, STK26, SNX6, ATP5F1B, PPP3R1, TMT1A, GRB2, CPB2, PIEZO1, ISOC1, SNX24, PKM, CUL2, ITIH4, LGALSL, UACA, UBA3, SEC31A, GRAP2, ENPP2, SULT1A1, LARS1, PRKCD, NME1, ICAM3, XK, ANKS1A, CFI, NBEAL2, RAP1A, CAMK2D, ALG11, LGALS1, LAT, IDH2, PDLIM7, SLC4A1, EXOC4, SSC5D, LMNA, RAP2A, FCN1, GDI1, PEPD, DYNC1H1, MOB3C, TDRP, PFKL, SESTD1, GATD3, GPX1, LPCAT3, MANF, PON1, SERPINE2, COX7A2, P4HB, PTBP1, PDK1, RASAL3, ACOT7, PRKAR1A, ATE1, RAB11FIP3, DLD, COMMD3, TRIM25, VWF, KYAT3, OLA1, LRRC8D, CRYL1, HECTD3, PRPSAP2, ARHGEF12, HYCC1, VPS29, SCFD1, APOA5, NDUFA9, CA4, APOM, PRKAR2B, PEF1, SARS1, AIFM1, TPI1, PLTP, PDIA3, ANKFY1, ITIH2, AARS1, NAA15, EML3, PSAP, TMED10, BKGD, DDB1, CD46, LUM, OGA, SDCBP, SNX2, ITPR2, MTSS1, VAMP3, PGM2, CPNE3, RAP1B, USP15, TMBIM1

Column: mmc3.xlsx-DEPs-Table_S3_Differentially_expressed_proteins_between_the_BD_SCL_VKH_and_healthy_control_group_in_plasma_Related_to_Figure_3A
Genes (179): DLAT, ICAM3, PRXL2B, MFGE8, ATP5MF, HDAC6, ADH5, ATP5PO, AP1B1, TBC1D13, SERPINA4, TSPAN9, OPA1, ATP2A2, PFKP, TOMM22, LTA4H, EFEMP1, NSF, PLS3, PMVK, PROZ, RASGRP2, TOLLIP, GGH, ERP29, FCN2, PSMB1, SLC25A11, CMPK1, WDR37, USO1, PREB, KLC1, ECHS1, AIFM1, SLC29A1, RALB, INPPL1, RABGGTA, VPS45, IGF2BP2, YWHAB, PDLIM7, STIP1, PECAM1, NDUFAB1, GIPC3, EIF4E, TXNRD1, SPTAN1, PLXNB2, SEC63, PSMB7, CAPZB, PHB2, IQGAP2, EIF5, GSPT1, SEC22B, EXOC4, FLOT2, VPS25, ACO2, SELENOF, TSN, PDAP1, DERL1, RAB9A, NINJ1, TGFB1, LYZ, DDX3X, TWF2, PRPS2, AP2A2, STX16, PLIN3, PPM1F, EIF3F, MYO18A, PFDN4, ARL6IP1, FKBP1A, PSMA1, NBAS, GPRC5C, TMEM167A, TOMM70, CYFIP1, CD2AP, BZW1, ZNF185, GMPPA, VAPB, TTI2, PEBP1, MDH1, PSMB3, GSTM5, NMI, ICAM1, CDC42BPB, THBS4, ABI1, TBCD, DHX36, TANGO2, TBXAS1, CDC42, SLC25A6, XK, EIF2B1, HYI, PSMD6, PRMT5, PLTP, MGLL, LGALS1, CYC1, ARAP1, EIF3C, MIA3, EML4, TACC3, APOA4, IMMT, TIMP1, TMEM43, CAMK1, ITGA8, CAMK2D, HACE1, MAPRE1, TXN, ISYNA1, HEXA, ANKRD28, MPRIP, CAND1, UBE2O, EIF4A1, PGM2, FBLN1, MAGED2, NACA, LPCAT3, YWHAE, TMOD3, CARS1, RAB4A, XPO1, NDUFA13, MACF1, PPM1A, FCER1G, EML3, DAPP1, PRDX3, PRKCD, ITGA5, VAC14, PPP6C, UBA3, LONP1, TECR, GNAI3, PABPC1, EMILIN1, STIM1, TMEM109, VAV3, RAB8B, SYNGR2, DTD1, RAB21, MAN2A1, TRIM58, CPPED1

Column: mmc3.xlsx-DEPs-Unnamed_1
Genes (162): NBAS, GGH, TMEM63A, TTI2, SPTLC1, TMEM167A, RABGGTA, GIPC3, STK3, AARS1, RASGRP2, HLA-B, ILK, STIP1, PABPC1, GNAI3, RAB9A, CAVIN2, UNC45A, TECR, PRDX3, SPTB, EIF4A1, HADHA, PLSCR1, C6, MAVS, PPP6R1, WDR37, RALB, PTPRCAP, YWHAB, KLHL42, TOR2A, APOA4, SLC29A1, NACA, ATP2A3, MAGT1, TXN, EEF1A1, MGLL, NHERF1, EIF3F, RAB21, LRRC32, RAP1B, XPNPEP1, YWHAG, NAP1L1, TBXAS1, IMMT, DEFA3, DAPP1, C2CD2L, ISYNA1, ZNF185, XK, VARS1, SLC4A1, STT3A, RAB27B, SERPINA4, LY6G6F, PROZ, P3H1, CUL4B, DTD1, NUDC, GSPT1, SERPINF2, IGF2BP2, ERBIN, TMED5, SPTAN1, YWHAE, ITGA2B, TMOD3, NMI, PGLYRP1, GSTP1, AP2M1, NDUFA13, SLC16A3, TUBB, PDLIM7, DDX3X, LMAN2, TPP1, ARPC1B, PRDX2, IQGAP2, KARS1, STXBP2, FCER1G, PCMT1, VIPAS39, FBXO7, MACF1, VAPB, DARS1, TSPAN9, P2RX1, PIK3R1, SOD3, LPCAT3, SLC25A3, HSD17B11, SELENOF, PGD, COX5B, TRAPPC3, TIMP1, UBA3, EFEMP1, PSMD6, H2AJ, OLFM4, TPI1, SGTA, MYL6, TBCD, HEXA, FLOT2, CYC1, PLTP, VPS45, RAB4A, USP9X, USP7, AHCYL1, CSRP1, EIF5, RAB1B, SMTN, TWF2, ROCK1, PRKACB, PPP1R12C, DENND3, USO1, CD68, CLEC1B, PTPA, EIF2B1, UACA, MIA3, OPA1, PSMD1, PREP, TGFB1, STX16, MYH9, PLP2, CAMK2D, ATP6V1E1, TMEM43, LNPK, DSG1, HRNR, RNF123, AP1B1

Column: mmc3.xlsx-DEPs-Unnamed_2
Genes (171): STIP1, HMGCL, AARS1, PPM1F, GGH, ENOPH1, STON2, DAG1, SLC7A1, CD9, TBC1D13, PLSCR1, OSTF1, P3H1, EIF3F, ATIC, ZFAND2B, PSMA1, F8, TBCD, RAD23B, TANGO2, UBA3, TSPAN15, CUL4B, SELENOF, KLHL42, ARAP1, GOLT1B, DSG1, MAVS, NDUFA13, RAB9A, CAMK2D, CDK5RAP3, PLIN3, MST1, GLS, HACD3, PROZ, USO1, PSMB3, TXN, BLMH, IQGAP2, ARHGEF2, CAND1, ACTR1A, ARMCX3, CYFIP1, PEBP1, TMEM43, TOLLIP, RNF123, BANF1, DDX3X, RAB4B, AHNAK, YWHAB, WDR37, DNAJC13, GSPT1, HADHA, C4A, KIF13B, PSMC3, TFRC, EFEMP1, ORM2, MIA3, APOC4, CPNE1, DDX19B, EXOC4, SLC29A1, HACE1, APOA4, TUBB, TALDO1, APOH, CSRP1, PIK3R1, PLP2, GRAP2, PTPN1, PSMB7, GIPC3, PRDX3, WIPF1, LY6G6F, PABPC1, OPA1, UGGT1, APOF, AGPAT1, MBL2, MYO18A, SLC25A3, NAP1L1, CD59, MAPKAPK3, HDAC6, ANO6, RAB4A, SKAP2, RTCB, PHB1, PRKAR1A, HK1, RAB27B, VAV3, PDLIM7, PRPSAP2, RABGGTA, RAB21, TTR, VPS45, DTD1, ROCK1, SELP, GNAI3, TRAPPC2L, CARMIL1, ARPC1B, MACF1, C1QBP, PRKACB, IFT25, PFDN4, LAP3, MGLL, STIM1, PIEZO1, TSPAN9, CAD, ME1, PRXL2B, EIF2B1, TTYH1, SNTB1, CRYL1, TTI2, LAMP2, MFGE8, CASP6, FBXO7, PLXNB2, DERA, NMI, TECR, PLS3, TOMM70, RAB38, CAPZB, MAGED2, STXBP1, PDE5A, USP7, LPCAT3, PPM1A, DDT, VDAC3, MAPRE1, PPP6C, VBP1, SPTAN1, HEXA, FCN2, AP2M1, SRC, PKHD1L1

Column: mmc5.xlsx-Ranking_of_importance-BD-Unnamed_1
Genes (50): SEC22B, PRKCD, ICAM1, EIF4A1, XK, TBXAS1, SYNGR2, NINJ1, HECTD3, ABI1, EIF3C, MYO18A, KLHL42, PSMD6, PGRMC1, AP2A2, TACC3, EML3, GSTM3, GMPPA, MAN2A1, F2RL3, TMEM109, TTI2, NUDC, HACE1, PSMA1, ARHGAP4, EIF3D, IQGAP2, MS4A1, XPO1, LTA4H, KLC1, EMILIN1, LYZ, PREB, TWF2, GPRC5C, BKGD, AIFM1, ATP5PO, UBE2O, ERP29, ARPC1B, CAMK1, HYI, ADH5, DPP3, PHB2

Column: mmc5.xlsx-Ranking_of_importance-SCL-Unnamed_1
Genes (44): LMAN2, SKAP2, SERPINA4, XK, SLC29A1, TTI2, PPP1R12C, CD68, TBXAS1, TALDO1, NACA, GSTP1, IMMT, SSBP1, CSRP1, CYC1, SGTA, PRKAA1, MAGT1, VIPAS39, LRRC32, KARS1, RALB, STT3A, ISYNA1, PSMA1, NHERF1, SMIM1, YWHAG, NUDC, OLFM4, TOR2A, PGLYRP1, KLHL42, PGD, TRAPPC3, TPP1, HSD17B11, EIF3C, PCMT1, LNPK, CLEC1B, ARPC1B, PSMD6

Column: mmc5.xlsx-Ranking_of_importance-VKH-Unnamed_1
Genes (50): SELP, SKAP2, CRYL1, PKHD1L1, SNTB1, NINJ1, CDK5RAP3, IQGAP2, SLC7A1, KLHL42, RAB38, PGD, MAPKAPK3, PSMC2, RAD23B, DDOST, APOH, STON2, PSMD6, STXBP1, TIMM44, CD59, PEBP1, PRPSAP2, TRAPPC2L, PPP6C, SLC29A1, RAP1A, PHB1, GLS, TTYH1, ARPC1B, CASP6, TTI2, ZFAND2B, AGPAT1, TALDO1, TBXAS1, MT-CO1, LAP3, VDAC3, PPP1R12C, PRKAR1A, DNAJC13, XK, PRXL2B, UGGT1, TTR, PSMA1, TOLLIP
